Paper: PMC10154822
Source: Rummagene, which extracts columns of genes from supplementary tables. Genes are given as human symbols even where the study used another organism, and not in the table's order.

Column: CAS-114-1898-s008.docx-1-Genes
Caption: genes during the process of transition to becoming a high‐grade tumor (Figure 5C; Table **S1**)  Tables S1–S5  Click here for additional data file
Genes (62): AFF4, AGAP2, ANKRD55, APC, ARHGAP26, ATM, AVIL, BCL2, BIRC3, CAMK4, CCND2, CDK4, CHD4, CHEK1, CMTM8, CTDSP2, CTNNB1, CYP27B1, DCC, DDIT3, DDX10, DLG2, DROSHA, DYM, DYNC2H1, EEF1AKMT3, FAT3, FHIT, FOXN1, FOXP1, GLI1, IL6ST, IL7R, KMT2A, LRIG3, MALT1, MAML2, MAP3K1, METTL1, MITF, MLH1, MRE11, MSH3, NF1, PDE4D, PICALM, PIK3R1, PTPN6, RAD17, RAD51D, RICTOR, ROBO2, SETBP1, SLC34A2, SLC36A4, SMAD2, SMAD4, SS18, TAF15, TSFM, TSPAN31, ZNF521
